Source: Rummagene, which extracts columns of genes from supplementary tables. Genes are given as human symbols even where the study used another organism, and not in the table's order.

Genes (9): CTNNBL1, WDTC1, FMN1, NDC80, PTCHD3, MTG1, ATP8A2, NDP, KLK15
Column: gki059.nxml--Ligand_name
Caption: In the current release of PDB-Ligand, there are 32**1**  Examples of the structure-based clustering of selected ligands in PDB-Ligand databaseNAGNADADPFADATPNAPNDPAMPGDPGTPHEMHECFMNDLECOAACOPTR

Paper: PMC540013
